Paper: PMC7734322
Gene lists read by software from the paper's tables and supplementary files (Rummagene). Names were converted to human gene symbols, whatever the organism studied; row order is not kept.

Column: fimmu-11-580934.nxml--Gene
Caption: and Supplementary Figure S3B . The heat map representation of the genes (shown in **Table 2**)  Representative genes of each biological functionNFKB2B2MIL4RLILRA6FCGR3ALAIR1DBNLNCF4STXBP2TNFRSF14CTSSPDCD1LG2BCAP31LILRB1LAT2CTSCGBP2GALNT2SBNO2IFITM3GPSM3GPR65FCGRTFTH1SQSTM1FCER1GMR1ARHGDIBPSMB8TNFSF8PSMB9IKBKEFCGR2BCD300ACD274RNF19BTNIP1C5AR1CLIC1SP140MNDACLEC5ATYROBPTCIRG1HCKMAP2K3CD300CAPOL2CYBBSTAB1ALOX5CD14CCL2NMIADORA3S100A8AIF1CCR1S100A9ITGB2TNFRSF1BIL10RBHMOX1TICAM2SERPINA3C2SPP1B4GALT1NFKBIZCEBPBLY96PDPNLYZNFAM1IL6RCD40CD163CCR5KYNUIL1R1TLR1NCF1CTLR2C1RAPOBEC3GC1SC1QCGCH1SP100NCF2NCF1SERPING1C1QACYBAC1QBCORO1AC1RLVSIG4PTPRCSTAT5ARELBPTPN22VAV1ITGAMDOCK2CD86IRF1CLEC7AFASLCP1RAB27ASYKSLC11A1NLRC4MYD88LYNCD4CD226PRKCDPTAFRLCP2
Genes (120): ADORA3, AIF1, ALOX5, APOBEC3G, APOL2, ARHGDIB, B2M, B4GALT1, BCAP31, C1QA, C1QB, C1QC, C1R, C1RL, C1S, C2, C5AR1, CCL2, CCR1, CCR5, CD14, CD163, CD226, CD274, CD300A, CD300C, CD4, CD40, CD86, CEBPB, CLEC5A, CLEC7A, CLIC1, CORO1A, CTSC, CTSS, CYBA, CYBB, DBNL, DOCK2, FAS, FCER1G, FCGR2B, FCGR3A, FCGRT, FTH1, GALNT2, GBP2, GCH1, GPR65, GPSM3, HCK, HMOX1, IFITM3, IKBKE, IL10RB, IL1R1, IL4R, IL6R, IRF1, ITGAM, ITGB2, KYNU, LAIR1, LAT2, LCP1, LCP2, LILRA6, LILRB1, LY96, LYN, LYZ, MAP2K3, MNDA, MR1, MYD88, NCF1, NCF2, NCF4, NFAM1, NFKB2, NFKBIZ, NLRC4, NMI, PDCD1LG2, PDPN, PRKCD, PSMB8, PSMB9, PTAFR, PTPN22, PTPRC, RAB27A, RELB, RNF19B, S100A8, S100A9, SBNO2, SERPINA3, SERPING1, SLC11A1, SP100, SP140, SPP1, SQSTM1, STAB1, STAT5A, STXBP2, SYK, TCIRG1, TICAM2, TLR1, TLR2, TNFRSF14, TNFRSF1B, TNFSF8, TNIP1, TYROBP, VAV1, VSIG4
